Source: Rummagene, which extracts columns of genes from supplementary tables. Genes are given as human symbols even where the study used another organism, and not in the table's order.

Genes (6): VSIR JAML ARHGAP25 DERL3 LY86 GNL3
Column: fonc-14-1396726.nxml-Table_1-Genes

Genes (526): SRCIN1 SIGLEC1 PRKCB CCNL2 IL1RN LCN2 QPRT TCOF1 FOLR2 MAT1A PIGR CEMIP TOP1MT CD46 SCML2 POLA1 HOXC6 CGN SH2D2A SOX9 GDPD5 SERPINA7 IL10RA HSF4 LIME1 XPOT RELL1 ZNF304 CD8A SLC22A23 LPCAT3 ERICH2 POU2AF1 AKAP9 SLAMF7 ODAM SHROOM4 C11orf86 TCEA3 TTC9 PCDHB8 PNLIP OCEL1 H1-5 SLC6A6 RLIM TSPAN7 NCR3LG1 RNF182 CD163 CCNP FGL2 CTTNBP2 P2RY10 LXN TRNP1 EVI2B UCKL1 RRP1 MUC5AC ANO9 SCML1 CD209 TRMT6 KLHL17 NOD2 KIF15 OVGP1 FMO4 PLAGL2 TAGAP LRRC37A3 KLK12 BCL2L1 PLEKHB1 ACBD7 MCM8 FIGNL1 CCL24 GUCA2B MS4A4A ZNF251 FAS CYP2W1 MS4A6A VMA21 MAP4K1 SDR16C5 HOXB6 RPS15 PAPSS2 CSF1R TBC1D16 GFUS ACACB RAC3 PDE8A ADAM28 DHPS CT83 LDHD STX16 LYG1 NT5DC2 GNL3 ZNF514 GARIN5A SEMA6D AGTRAP H3C2 TYRO3 NPTX2 RAI2 KLHL35 TMEM132A XDH DMD IGFL2 CMSS1 NAT9 SLA2 CENPF CD3E TRIM16 TNFSF12 PRR36 IQGAP2 MT1G HSP90AB1 AP3M2 SLC35E4 PRDX4 VSIG4 H3C8 S100B NAT10 MZB1 TCFL5 F12 EIF2S3 EIF4EBP3 CDC20 GLOD5 CLDN2 PTPRO MS4A7 PTGR1 PDZK1 PHKA1 GIMAP4 COL27A1 FAM107B TMEM160 R3HDML PLEKHO1 TBC1D9 CDCA7 ZFP3 CCL28 SLC6A4 GJC3 PDRG1 LCN12 RCBTB1 ARHGAP25 H1-3 GREP1 COL9A3 KIAA0513 EVX1 ABHD3 UTP14A NSDHL WASHC2C S100A3 MROH6 SERPIND1 OR2I1 BMP2 IRX2 PLS3 MOCS3 EPB41L3 PIEZO1 LY6D SHLD1 C1QC ATIC EEF1AKMT1 PRMT5 PRKCG ITGAL H2AC8 SASH3 GOLGA8B GSTP1 SLC5A6 CD48 CD27 KCNH8 MYO1A KANTR CDCA4 CYP4F3 CLCN5 MUC4 CELSR1 DPEP1 ATAT1 GPRIN2 TMEM63A FIBCD1 AGR3 ARFGAP1 ADCY3 SMPDL3A MAOA MYEOV NEBL TOX AMELX POLR1G ASGR1 TMEM255B CLIC3 DRD2 ANTXR2 LY86 SLC1A1 GJB5 GJB3 ZMYND15 GPR34 MTM1 PPP1R13L ITLN1 NCKAP1L MRPS2 BTK F7 SOX12 RIPPLY3 CLCA1 APBB1IP HAPLN3 SPATA25 CDH3 PLA2G2D HK2 PRMT1 LINGO1 ARHGEF38 H2BC6 ENOPH1 GLA HAGHL PHYH QSOX2 SERPINF2 PRR7 C1QA ADRB1 B2M ISYNA1 GPR171 PABPC1L H4C4 SOCS2 GNL3L BFSP1 NEIL3 C2CD4D ADGRG1 MRPL12 GPR143 TRIP6 PSPH MAD2L2 ENGASE PRMT3 FBXL6 HM13 TPM1 PLXNA3 PUM3 CPA1 RPS6KA6 SPDL1 ETV5 HRCT1 ZNF280C THEM6 RAE1 LGR4 GLTP IKZF1 JADE3 PLCD3 KHDC4 CTSW IRF4 TP53RK NCAPD3 IRAG2 RUVBL2 RNF183 UNCX IFRD2 TLCD3A VNN1 CDC6 DERL3 ZC3H8 H2BC7 POLD1 MPEG1 BTBD16 H2BC3 COLEC10 BST2 RNF125 JAML SDCBP2 INHBB SELENOH PODXL2 FABP6 H3C6 ONECUT3 FADS3 TSHZ1 NEK2 GAB1 NME2 GOLM1 ATAD3C EPDR1 FPGS PCMTD2 KRT5 ZCCHC24 ITM2C MT1E CDT1 EREG PKM LTK PAK6 CXCL8 FCGR3A TMEM52 BTN1A1 ZBTB7C CDKN1A H1-4 H2BC8 TFCP2L1 MRC1 VAMP2 KIF12 RCSD1 CXCL13 EVPL LIPG TJP3 LY6E YTHDF1 SLC17A4 SRPX2 GABRE SPON1 ZNF579 ADA2 MACROD1 PKMYT1 FBXO41 ALDH3B2 OBI1 THUMPD2 TRPM4 DMRTA2 GNPDA1 BHLHA15 SBSPON CEACAM7 ANKRD40CL PEX11A C1QB ST6GALNAC1 BDKRB1 CMKLR1 TRIM72 NKRF CCL8 TTLL3 AIF1 GSN PPP1R36 TCF7 CKB P2RX4 KLK10 PPP2R2C TMEM273 DAPL1 BCL2L12 GMPR FGFR4 PLK1 ASPHD1 BPIFB2 H2BC17 CLEC10A KLRB1 BCAS4 CCR2 COL7A1 IL1B HCLS1 CD52 ASB9 EXOSC4 IGLL5 CCDC85B SLC22A15 GIMAP6 YAE1 EBI3 TENT5C TINAG CYP1A1 H2AX PTPRU MOCS1 CYP39A1 PLPP3 ITGB7 ERCC6L LRRC61 PRSS56 TFAP4 B9D1 EIF2S2 CARS2 EML1 VEGFA ARMC2 KLK5 AMN CLCN4 PAFAH1B3 SPMIP10 ACAN LGALS4 PPP1R16B ARRB1 CHI3L2 SPACA3 DACH1 ANKZF1 AREG ZNF738 DUSP2 PLCG1 FARP1 GAS2 SLC25A27 UNC5CL POLQ PRR11 TMEM205 USPL1 MT1H FMNL2 ADISSP IL1A TEF SNTB1 PIERCE1 REG4 FEV TSPAN1 OGT RTKN ETV4 SYCP2 RAD51AP1 SIAE TPSAB1 CACNA1D PMEPA1 LRATD2 ZNF572 HMGA1 GYPC CCL5 P2RY13 MEP1A CROT MTARC2 ZDHHC9 RCOR2 PLCG2 REG1A RAB27A CD96 SULT1C3 CDK5RAP1 VDR TNFRSF17 RBBP8NL SLC28A3 LDLRAD3 VSIR KRT15 H2BC14 COL4A1 TNNC2 WNT5A DOCK2 WDR54 FAM111B ACSL4 MEX3D IRAK1 HSD17B7
Column: DataSheet_1.docx-0-gene

Paper: PMC11269184
